Paper: PMC8564519 (part 1 of 3)
Gene lists read by software from the paper's tables and supplementary files (Rummagene). Names were converted to human gene symbols, whatever the organism studied; row order is not kept.

Column: 41467_2021_Article_26447.nxml--Antigen
Genes (16): ARL13B, BCL11B, CD81, CD82, EOMES, FABP7, GAPDH, HOPX, LGALS3BP, MAP2, PALS1, PAX6, RBFOX3, SATB2, SOX2, TBR1

Column: 41467_2021_26447_MOESM8_ESM.xlsx-LGALS3BP_Guides_Offtargets-Unnamed_9
Caption: before the position of the variant in this individual, which resulted in a frameshift (p.Y366Lfs***4**)  Supplementary Data 4
Genes (5): ABCC1, IL17RC, LGALS3BP, NPAS4, PCDHGC3

Column: 41467_2021_26447_MOESM7_ESM.xlsx-E370K_vs_CTRL-Gene_names; 41467_2021_26447_MOESM7_ESM.xlsx-Y366Lfs_vs_CTRL-Gene_names; 41467_2021_26447_MOESM7_ESM.xlsx-E370K_vs_Y366Lfs-Gene_names
Caption: LGALS**3**  Supplementary Data 3
Genes (506): A2M, AARS1, ACAT2, ACP1, ACTB, ACTG1, ACTN1, ACTN4, ACYP1, ADAM9, ADAMTS1, AEBP1, AFP, AGRN, AHCY, AHNAK, AHSG, AK1, AKR1A1, AKR1B1, ALDOA, ALDOC, ALYREF, ANP32A, ANP32B, ANXA1, ANXA5, ANXA6, APLP1, APOA1, APOA2, APOA4, APOB, APOC3, APOE, APP, ARHGDIA, ATP5F1A, ATP5F1B, ATP6AP1, ATP6AP2, B2M, B4GALT1, B4GAT1, BASP1, CA2, CACYBP, CALR, CALU, CAND1, CAP1, CAPZA1, CAPZA2, CAPZB, CARHSP1, CARMIL2, CAT, CBX1, CBX5, CCDC7, CCT2, CCT3, CCT4, CCT5, CCT6A, CCT8, CDC37, CDC42, CDH11, CDH2, CDH4, CFB, CFI, CFL1, CHGA, CHGB, CHSY3, CKB, CLEC11A, CLIC1, CLIC4, CLSTN1, CLSTN2, CLSTN3, CLTC, CLU, CMPK1, CNDP2, CNN3, CNTFR, CNTN2, COL11A1, COL15A1, COL18A1, COL1A1, COL1A2, COL2A1, COL3A1, COL4A1, COL4A2, COL5A1, COL5A2, COL6A1, COL6A2, COL6A3, COPE, COPG1, COPZ1, CORO1C, COTL1, CPE, CRABP1, CRABP2, CRKL, CRMP1, CSE1L, CST3, CSTB, CTNNA1, CTSB, CTSL, CUTA, CYCS, DAG1, DCN, DDAH2, DDX17, DNAH8, DPY30, DPYSL2, DPYSL3, DRAXIN, DSC2, DSC3, DSG2, DYNC1I2, ECHS1, EEF1B2, EEF1D, EEF1G, EEF2, EFEMP1, EIF4B, EIF4H, ENAH, ENO1, ENPP2, ERAP1, ERH, ERP29, EWSR1, EZR, FABP1, FABP5, FABP7, FAM3C, FASN, FBLN1, FBLN2, FBN2, FGA, FGB, FGFBP3, FGG, FGL2, FH, FKBP1A, FKBP3, FKBP4, FLNA, FLNC, FMOD, FN1, FRMD4B, FSCN1, FSTL1, FUBP1, GALNT8, GANAB, GAP43, GAPDH, GCSH, GDF15, GDI1, GDI2, GGH, GLO1, GLRX3, GM2A, GNG12, GNG2, GNPDA1, GOLGB1, GOLM1, GOT1, GPC1, GPC2, GPC3, GPI, GPM6A, GSTM2, GSTP1, H1-10, H1-5, H4C1, HDGF, HDHD2, HEATR1, HEXB, HMGA1, HMGA2, HMGB1, HMGB2, HMGN2, HMGN3, HNRNPA2B1, HNRNPA3, HNRNPAB, HNRNPC, HNRNPD, HNRNPDL, HNRNPK, HNRNPL, HNRNPU, HPX, HSBP1, HSP90AA1, HSP90AB1, HSP90B1, HSPA4, HSPA5, HSPA8, HSPB1, HSPD1, HSPE1, HSPG2, HTRA1, HYOU1, IDH1, IDH2, IGF2, IGFBP2, IGFBP3, IGFBP4, IGFBP5, IGFBP7, IGFBPL1, ILF2, ILF3, IPO5, IQGAP1, ISLR, ITIH4, ITK, ITM2B, KHDRBS1, KPNA4, KPNB1, KRT18, LAMA1, LAMB1, LAMC1, LASP1, LDHA, LDHB, LGALS1, LGALS3BP, LMAN1, LMAN2, LMNA, LMNB1, LMNB2, LSM5, LTA4H, LUM, MAN1A1, MAP1B, MAP3K4, MAPRE1, MARCKS, MARCKSL1, MASP1, MDH1, MDH2, MDK, MFAP4, MGP, MICU2, MIF, MMP2, MRC2, MSN, MYL11, NACA, NAP1L1, NAP1L4, NASP, NAXE, NCAM1, NCAN, NELL2, NEO1, NHERF1, NID1, NID2, NPC2, NPM1, NPNT, NRCAM, NSFL1C, NUCB1, NUCKS1, NUCLEOLIN, NUDC, NUDT21, NUDT5, NUTF2, NXN, OAF, OGN, OLFML3, P4HB, PAFAH1B2, PAICS, PARK7, PCBP1, PCNA, PCOLCE, PCSK1N, PDCD5, PDIA3, PDIA4, PDIA6, PEA15, PEBP1, PFDN5, PFN1, PFN2, PGD, PGK1, PGM1, PGM2, PHB1, PHGDH, PHPT1, PITPNB, PKM, PLIN3, PLOD1, PLS3, PLTP, PLXDC2, PLXNB2, PODXL, POSTN, PPA1, PPIA, PPIB, PPIC, PPP2R1A, PPP5C, PRDX1, PRDX2, PRDX3, PRDX5, PRDX6, PRKCSH, PSAP, PSAT1, PSIP1, PSMA2, PSMA3, PSMA5, PSMB1, PSMB4, PSMB7, PSMD2, PSME1, PSME2, PTBP1, PTK7, PTMA, PTMS, PTN, PTPRZ1, PXDN, QSOX1, RAN, RANBP1, RBP1, RBP4, RCN1, RDX, RELN, RHOA, RPL10A, RPL11, RPL12, RPL18, RPL24, RPL29, RPL3, RPL6, RPLP1, RPLP2, RPS12, RPS13, RPS2, RPS20, RPS7, RPSA, S100A10, S100A11, SARNP, SCG2, SCG3, SDC2, SDCBP, SDF4, SERPINA1, SERPINB6, SERPINB9, SERPINC1, SERPINE2, SERPINF1, SERPING1, SERPINH1, SFPQ, SFRP1, SH3BGRL3, SKP1, SLC25A3, SLIT3, SNRPD1, SNRPD3, SOD2, SPARC, SPARCL1, SPP1, SPTAN1, SPTBN1, SRP14, SRP9, SRSF1, SSB, STC2, STIP1, STMN1, STMN2, SUB1, SYNCRIP, TAGLN, TAGLN2, TAGLN3, TALDO1, TCP1, TF, TGFBI, TGFBR3, TIMP1, TIMP2, TKT, TLN1, TMPO, TMSB10, TMSB4X, TNC, TPI1, TPPP3, TPT1, TSPAN14, TSPYL2, TTR, TUBB, TUBB3, TUBB4B, TUBB6, TUBB8, TWF1, TXN, U2AF2, UBA1, UBE2K, UBE2L3, UBE2W, UBXN1, UCHL1, UFM1, UGGT1, UGP2, USE1, VASN, VCAN, VCL, VCP, VIM, WARS1, XPO1, XRCC5, XRCC6, YWHAB, YWHAE, YWHAG, YWHAH, YWHAQ, YWHAZ

Column: 41467_2021_26447_MOESM5_ESM.xlsx-differentially_expressed_genes-Differentially_expressed_genes_in_mutant_COs_-_single-cell-RNA_sequencing
Caption: LGALS3BP, we generated human induced pluripotent stem cell (iPSC)-derived cerebral organoids (COs)38 (Supplementary Fig. **1**)  Supplementary Data 1
Genes (1872): A1BG, AACS, AASDHPPT, ABCA3, ABCA5, ABHD14A, ABHD17B, ABHD3, ABHD6, ABRACL, ACAA2, ACACA, ACAT2, ACLY, ACOT9, ACOX3, ACP1, ACSL3, ACSL4, ACSS2, ACTB, ACTG1, ACTL6A, ACTR10, ACTR1A, ACTR1B, ACTR3B, ACVR2A, ADA2, ADAMTS18, ADAMTS6, ADAMTS9, ADGRA1, ADGRB3, ADGRG1, ADGRV1, ADH5, ADNP, ADSL, AFF4, AFP, AGO1, AGPAT2, AGPAT4, AHCY, AHSA1, AIFM1, AK4, AK5, AK6, AKAP12, AKAP17A, AKAP6, AKAP8L, AKIRIN1, AKR1B1, ALDH7A1, ALDOA, ALDOC, ALG13, ALKBH3, ALKBH5, AMBN, AMD1, AMER2, AMFR, AMMECR1, AMT, ANAPC11, ANAPC16, ANG, ANGPTL1, ANK3, ANKAR, ANKHD1, ANKRD10, ANKRD11, ANKRD12, ANKRD18B, ANKRD28, ANKRD44, ANKS1B, ANP32A, ANP32B, ANP32E, ANXA2, ANXA5, ANXA6, AP1M1, AP1S2, APBB2, APEX1, APOA1, APOA2, APOC1, APOL2, APOO, APP, ARF1, ARF4, ARFGAP2, ARHGAP21, ARHGDIA, ARHGEF10, ARID4A, ARID4B, ARIH1, ARMCX1, ARMCX3, ARMCX6, ARPC2, ARPC3, ARPC4, ARPC5, ARX, ASGR1, ASIC4, ASL, ASNS, ASRGL1, ATF1, ATF5, ATG10, ATL3, ATOH8, ATP13A2, ATP1A1, ATP1A2, ATP2B1, ATP2B4, ATP5F1A, ATP5F1B, ATP5F1C, ATP5MC2, ATP5MC3, ATP5MF, ATP5MG, ATP5MK, ATP5PB, ATP5PD, ATP5PF, ATP5PO, ATP6AP2, ATP6V0E2, ATP6V1G1, ATP8A1, ATXN1, ATXN10, ATXN7, AURKAIP1, AVIL, B2M, B3GNT2, B4GALNT1, B4GAT1, B9D1, BAG3, BAIAP2, BAMBI, BASP1, BAZ2B, BBLN, BBX, BCAN, BCAS4, BCCIP, BCHE, BCL6, BEX3, BEX4, BEX5, BIN1, BLCAP, BMP7, BNIP3, BNIP3L, BORCS7, BPTF, BRD2, BRI3, BRK1, BSDC1, BSG, BTBD17, BTBD6, BTF3, BTG1, BTN2A1, BUD31, C11orf58, C11orf96, C12orf57, C1D, C1QL1, C1orf52, C1orf54, C4A, C8orf33, C9orf72, CADM1, CADM2, CADM4, CADPS, CALM1, CALR, CALU, CAMK2G, CAMK2N1, CAMLG, CAMTA1, CARD8, CARS1, CASP6, CAT, CCDC144A, CCDC180, CCDC25, CCDC34, CCDC59, CCDC71L, CCDC90B, CCN2, CCND1, CCND2, CCNI, CCNL1, CCSER2, CCT2, CCT3, CCT4, CCT5, CCT6A, CCT7, CCT8, CCZ1, CD200, CD24, CD276, CD59, CD81, CD99, CD99L2, CDC42, CDC42EP4, CDCA7L, CDH11, CDH2, CDH23, CDK11A, CDK16, CDK4, CDKN1B, CDKN2AIP, CDKN3, CDO1, CDON, CEBPG, CEBPZOS, CELF1, CENPF, CENPU, CENPV, CEP70, CFAP20, CFAP298, CFAP300, CFDP1, CFL1, CFLAR, CHAC1, CHCHD2, CHD3, CHD6, CHERP, CHKA, CHL1, CHLSN, CHMP2A, CHMP4B, CHPF, CHRDL1, CHST1, CHST10, CIP2A, CIRBP, CISD3, CKB, CLASP2, CLDND1, CLIC4, CLK1, CLTA, CLU, CMBL, CNBP, CNIH1, CNIH4, CNKSR3, CNN3, CNOT7, CNPY2, CNTLN, CNTNAP3B, COL1A1, COL1A2, COL3A1, COL4A2, COL6A1, COL9A3, COMMD2, COMMD3, COMMD5, COMMD6, COMMD7, COMT, COPS3, COPS5, COPS8, COQ10B, COQ5, CORO1C, COTL1, COX4I1, COX5A, COXFA4, CPNE1, CPNE3, CPSF3, CRABP1, CRABP2, CRACR2B, CRB1, CREBRF, CRIP2, CROCC, CROT, CRTAP, CRYGD, CRYZ, CS, CSMD2, CSNK1D, CSPG5, CSRNP3, CSTB, CSTPP1, CTBP2, CTNNB1, CTNND1, CTPS2, CTSC, CTXN1, CUTA, CWC27, CXCR4, CXXC4, CYB5A, CYB5B, CYBA, CYC1, CYFIP1, CYP51A1, CYRIA, DAB1, DACH1, DAG1, DAZAP1, DAZAP2, DBI, DBN1, DCLK2, DCN, DCP1A, DCTN3, DCX, DCXR, DDHD1, DDIT3, DDX1, DDX3Y, DDX46, DDX5, DDX50, DECR1, DEDD2, DEGS1, DENND5A, DEPTOR, DERL3, DESI1, DHCR24, DHCR7, DHRS4, DHRSX, DIAPH2, DIP2C, DIPK2A, DIXDC1, DKC1, DKKL1, DLX1, DLX2, DLX5, DMRT3, DNAAF4, DNAAF9, DNAJA1, DNAJB1, DNAJB2, DNAJB9, DNAJC12, DNAJC19, DNAJC3, DNAJC7, DND1, DNER, DNM1, DOCK1, DOK5, DOLPP1, DPP6, DPY30, DPYSL2, DRAXIN, DRC4, DSTYK, DTNA, DTWD1, DTYMK, DUOX1, DUSP10, DUSP23, DUSP4, DUT, DYNC1I2, DYNC2I2, DYNLL1, DYNLL2, DYNLRB1, DYNLT1, DYNLT2B, EBNA1BP2, EBP, EBPL, ECEL1, ECI1, ECRG4, EDF1, EEA1, EEF1A2, EEF1B2, EEF1D, EEF1E1, EEF1G, EFNB1, EFNB2, EGR1, EHD1, EID1, EID2B, EIF1AY, EIF1B, EIF2AK3, EIF2S2, EIF2S3, EIF3A, EIF3E, EIF3H, EIF3K, EIF3M, EIF4EBP1, EIF4H, ELMO2, ELN, ELOVL5, EMC4, EMC6, EMG1, EML1, EMP2, EMX1, ENHO, ENO1, ENO2, EPC1, EPCIP, EPHA3, EPHA4, EPHA6, EPHA7, EPHB1, EPRS1, EPS8, ERCC3, ERG28, ERH, ERO1B, ERP29, ERV3-1, ESD, ESR2, ETFA, ETNK1, ETV4, EVL, EXOG, EXOSC3, EXOSC8, EXT2, FAAP20, FABP5, FABP7, FADS1, FADS2, FADS3, FAM107A, FAM124A, FAM133A, FAM133B, FAM13B, FAM13C, FAM171B, FAM184B, FAM199X, FAM204A, FAM219A, FAM241B, FAM53C, FAM89A, FAM89B, FAP, FARP1, FASN, FAT4, FBXL3, FBXO21, FBXO33, FDFT1, FDPS, FEZ1, FEZF1, FGF13, FGFBP3, FGFR2, FHOD3, FIBP, FIGN, FILIP1, FJX1, FKBP10, FKBP3, FLRT2, FLVCR1, FNBP1, FNIP1, FOSB, FRRS1L, FSIP2, FTH1, FTL, FTSJ3, FUCA2, FZD3, GABPB1, GABRA3, GADD45B, GADD45GIP1, GALK1, GAMT, GAN, GAP43, GAS7, GATM, GCA, GCFC2, GCNT2, GDI1, GDI2, GFM1, GFOD1, GGH, GGT7, GK, GLG1, GLMP, GLRX3, GNAI2, GNAL, GNG12, GNG5, GNG7, GOLGA6L10, GOLM2, GORASP2, GOT2, GPANK1, GPATCH4, GPC1, GPC3, GPC4, GPCPD1, GPI, GPM6B, GPR108, GPR19, GPR82, GPRC5C, GPX1, GPX4, GRIA1, GRID2, GRIK2, GRIN2B, GRIP2, GSPT1, GSTM4, GSTZ1, GSX2, GTF2A2, GTF2H2, GTF2H5, GTF3A, GTF3C6, GUCA1A, GUCD1, GULP1, GUSB, GYG2, H1-0, H1-10, H1-3, H2AZ1, H2AZ2, H3-3A, H3-3B, HAUS1, HBEGF, HDAC1, HDAC2, HDAC4, HDDC2, HDIP1, HEBP2, HEG1, HERC4, HERPUD1, HES1, HES4, HES5, HEXB, HEY1, HGSNAT, HIKESHI, HILPDA, HINT1, HK1, HLA-A, HLA-B, HLA-C, HLA-DMA, HMBOX1, HMGA1, HMGA2, HMGB1, HMGCR, HMGCS1, HMGN1, HMGN2, HMGN3, HNRNPA1, HNRNPA1L2, HNRNPA3, HNRNPC, HNRNPD, HNRNPDL, HNRNPH3, HNRNPK, HNRNPL, HNRNPM, HNRNPU, HOMER3, HPCAL1, HPF1, HRAS, HS6ST2, HSD17B12, HSD17B7, HSF2, HSP90AB1, HSPA5, HSPE1, HTATSF1, HTRA1, IARS1, ICA1L, ID1, ID3, ID4, IDI1, IER2, IER5, IFFO1, IFI16, IFI44L, IFI6, IFRD1, IFT22, IFT25, IFT57, IGF2, IGF2BP2, IGF2BP3, IGFBP2, IGFBP4, IGSF1, IGSF11, IGSF21, IK, IL33, ILF2, ILF3, ING3, INPP1, INPP5F, INSIG1, INSIG2, INTS6, IP6K1, IQSEC1, IRAK1, IRS2, ISYNA1, ITCH, ITGA2, ITGB1BP1, ITGB8, ITM2A, ITM2B, ITM2C, JADE1, JAG1, JAKMIP2, JMJD6, JPH4, JPT1, JTB, JUN, JUND, KANSL1, KANSL2, KAT6A, KATNBL1, KCND3, KCNG1, KCNIP1, KCNIP2, KCNK10, KCNMA1, KCNN3, KCNQ2, KDM5C, KDM5D, KHDRBS1, KIAA0232, KIAA0319L, KIF15, KIF3B, KIF5B, KLF6, KLF7, KLHDC2, KLHDC8A, KLHL15, KLHL5, KMT2E, KMT5C, KRT18, KRTCAP2, L3HYPDH, LAMB1, LAMP5, LARP1B, LARS1, LBH, LDAF1, LDB2, LDHB, LDLR, LEAP2, LEMD2, LGALS3BP, LHFPL6, LHPP, LHX2, LIFR, LILRB3, LIMA1, LIN7A, LIPG, LITAF, LMBR1L, LMO1, LMO3, LNPK, LONRF2, LOX, LPAR4, LPCAT4, LPL, LRAT, LRCH2, LRIG1, LRP6, LRP8, LRRC1, LRRC10B, LRRC17, LRRC37B, LRRC3B, LRRC41, LRRC4C, LRRIQ1, LRRN3, LRRTM3, LSAMP, LSM3, LSM5, LSS, LTA4H, LTAP1, LTBP1, LUC7L2, LUC7L3, LUM, LYPD1, LYRM4, MACIR, MACROH2A1, MAD2L2, MAF, MAFB, MAFF, MAFG, MAGED1, MAGEL2, MAGOH, MALT1, MANBA, MANF, MAOA, MAP1A, MAP1B, MAP1LC3A, MAP2, MAP2K3, MAP3K13, MAP3K3, MAP3K8, MAP6D1, MAP7D1, MAPK12, MAPK8IP1, MAPRE1, MAPRE2, MAPT, MARCKS, MARCKSL1, MAT2A, MAT2B, MBNL2, MCL1, MCRIP2, MCTS1, MCUB, MDH1, MDK, MEA1, MED10, MED26, MED28, MED6, MEIS2, MEIS3, MESD, MEST, METRN, METTL5, MEX3C, MFAP2, MFF, MFSD11, MFSD2A, MGARP, MGAT4C, MGLL, MGMT, MGP, MGST1, MGST3, MICU2, MICU3, MID1, MIGA1, MIMS2, MITF, MIX23, MLC1, MLLT11, MMAB, MMADHC, MMP15, MOB3B, MON2, MORF4L2, MOXD1, MPPED2, MPZL1, MRPL1, MRPL11, MRPL12, MRPL13, MRPL19, MRPL20, MRPL21, MRPL23, MRPL33, MRPL36, MRPL37, MRPL40, MRPL42, MRPL51, MRPL57, MRPS10, MRPS30, MRPS33, MSMO1, MT-ATP6, MT-CO1, MT-CO2, MT-CO3, MT-ND3, MT-ND4, MT-ND4L, MT-ND5, MT1X, MT3, MTCH1, MTCH2, MTFP1, MTHFD2, MTM1, MTMR9, MTRES1, MTSS1, MVD, MVK, MXD1, MXRA7, MXRA8, MYC, MYD88, MYH7B, MYL5, MYL6, MYL6B, MYO10, MYO15A, MYO1B, MYO1F, MZT2B, N4BP2L2, NAA10, NAA16, NAA25, NACA, NACA2, NAE1, NAIP, NAP1L3, NAPRT, NARS1, NASP, NAV1, NAXE, NBEAL1, NBL1, NBPF19, NBPF9, NCALD, NCAM2, NCAN, NCBP2AS2, NCK1, NDC80, NDN, NDRG2, NDRG4, NDUFA12, NDUFA13, NDUFA7, NDUFAB1, NDUFAF1, NDUFAF3, NDUFAF8, NDUFB10, NDUFB11, NDUFB2, NDUFB3, NDUFB5, NDUFB6, NDUFB9, NDUFC2, NDUFS6, NDUFV2, NEBL, NECAP1, NECTIN2, NEDD8, NEGR1, NEK6, NEO1, NEUROD6, NEUROG1, NEXN, NFAT5, NFIB, NFIC, NFIX, NFKBIA, NGDN, NHP2, NHSL2, NKAIN3, NKAIN4, NLGN4X, NLGN4Y, NLRP2, NME1, NME7, NMRAL1, NMT1, NMU, NOL4, NOMO3, NOVA1, NPAS2, NPC2, NPIPA1, NPM1, NPRL2, NPY, NQO2, NR1D1, NR1D2, NR2F1, NR2F2, NR3C1, NRG1, NRP1, NRXN1, NRXN3, NSA2, NSDHL, NSMCE1, NSMCE3, NSUN7, NT5DC2, NT5M, NTPCR, NTRK2, NUCB1, NUCLEOLIN, NUDT11, NUDT14, NUDT3, NUDT5, NUFIP2, NUMB, NUP37, NUTF2, NXT2, OAF, OARD1, OAT, OBSL1, OCIAD2, ODC1, OFD1, OLA1, OLFM3, OSBP, OSBPL10, OSBPL1A, OSER1, OSTC, OTUD1, OTUD5, OTX2, OXCT1, P3H1, P4HA1, P4HB, PA2G4, PABPN1, PACC1, PAFAH1B1, PAFAH1B2, PAFAH1B3, PAG1, PAICS, PAK3, PALM, PALS1, PAM, PANK3, PAPOLA, PAQR6, PARK7, PARP1, PARP16, PCBP2, PCDH11X, PCDH17, PCDH19, PCDH9, PCDHB16, PCDHB2, PCDHB9, PCDHGB6, PCF11, PCK2, PCM1, PCSK7, PCSK9, PCYT1B, PDCD2, PDCD5, PDCD6IP, PDCD7, PDE12, PDE2A, PDE7A, PDGFRB, PDIA3, PDIA4, PDIA6, PDK3, PDLIM1, PDLIM2, PDLIM5, PDP1, PDPN, PDZRN4, PEA15, PEBP1, PEF1, PEG10, PEG3, PELI1, PENK, PEX6, PFDN4, PFDN5, PFN1, PGAM1, PGF, PGK1, PGM2L1, PHC3, PHF1, PHF11, PHF14, PHF6, PHGDH, PHIP, PHLDB3, PHOSPHO2, PHPT1, PHTF2, PHYHIPL, PID1, PIGC, PIGM, PIH1D1, PIK3C2B, PIK3IP1, PIKFYVE, PIM1, PIM2, PIP4P1, PIPOX, PIR, PITPNC1, PJA1, PKIB, PLA2G3, PLA2G6, PLAAT3, PLAC9, PLD3, PLGLB1, PLIN2, PLIN5, PLOD1, PLP1, PLPP3, PMAIP1, PMP2, PNCK, PNP, PNPLA3, PNPLA4, PNPLA8, PNRC1, POGLUT3, POLA1, POLDIP3, POLG, POLR2I, POLR2J, POLR2L, POMGNT1, POMP, POMZP3, POU2F1, POU3F2, PPA1, PPAT, PPDPF, PPM1K, PPM1L, PPP1CA, PPP1CC, PPP1R14A, PPP1R14B, PPP1R15A, PPP1R17, PPP1R1B, PPP1R3F, PPP2CB, PPP2R2A, PPP2R2B, PPP2R5C, PRAG1, PRDM16, PRDX1, PRDX2, PRDX4, PRDX6, PRELID1, PRELID3B, PRIM1, PRKAB1, PRKCA, PRKCB, PRKDC, PRKRIP1, PRKX, PRMT1, PRNP, PRPF19, PRPF38B, PRPF8, PRPS1, PRRC2B, PRRT2, PRTFDC1, PSAP, PSAT1, PSIP1, PSMA1, PSMA2, PSMA3, PSMA4, PSMA7, PSMB1, PSMB3, PSMB5, PSMB6, PSMB7, PSMC3, PSMC5, PSMD10, PSMD14, PSMD4, PSMD5, PSMD6, PSME1, PSME2, PSMG1, PTBP1, PTGR3, PTH2R, PTN, PTPRE, PTPRN2, PTPRZ1, PTTG1, PTX3, PUDP, PUS7L, PXMP2, PXMP4, PYURF, QDPR, QKI, QPRT, RAB11FIP2, RAB13, RAB14, RAB1B, RAB2A, RAB30, RAB31, RAB32, RAB33A, RAB3B, RAB3IP, RAB4B, RAB5A, RAB5B, RAB5IF, RAB6A, RAB9A, RABGAP1L, RABGGTB, RAC1, RACK1, RAF1, RALA, RALY, RAMP1, RAN, RANBP1, RANGRF, RAP2C, RAPGEF2, RAPGEF6, RARS1, RASA3, RASA4, RBBP6, RBBP7, RBM23, RBM25, RBM41, RBM6, RBP1, RC3H1, RCAN2, RCCD1, RCOR2, RDH11, RDX, REEP2, REEP3, REL, RFLNB, RFNG, RFX4, RGMA, RGS10, RGS2, RHEB, RHOB, RHOC, RIC3, RIPOR2, RMI2, RNASEH2C, RNASEK, RNASET2, RND1, RND3, RNF180, RNF5, ROM1, RORB, RPA3, RPF2, RPL12, RPL15, RPL17, RPL18A, RPL19, RPL26, RPL27, RPL28, RPL3, RPL31, RPL35, RPL35A, RPL36, RPL36A, RPL37, RPL37A, RPL38, RPL39, RPL4, RPL41, RPL5, RPL7, RPL9, RPLP0, RPLP2, RPP25L, RPRM, RPS10, RPS15, RPS16, RPS17, RPS18, RPS19, RPS2, RPS20, RPS21, RPS24, RPS25, RPS26, RPS27, RPS27A, RPS27L, RPS29, RPS3A, RPS4X, RPS6, RPS7, RPS9, RPSA, RRAGD, RSBN1, RSL24D1, RSPH9, RSRC2, RTL8A, RTN1, RTN3, RTRAF, RUMY3, RUVBL1, S100A10, S100A11, S100A6, S1PR1, SAAL1, SALL2, SAP18, SARAF, SC5D, SCD, SCG5, SCML1, SCPEP1, SCRG1, SDAD1, SDCBP2, SDHC, SEC22C, SEC61G, SEC62, SELENOH, SEMA3B, SEMA5A, SERAC1, SERBP1, SERF2, SERP1, SERPING1, SERPINH1, SERTAD1, SERTAD4, SET, SETD5, SEZ6L, SEZ6L2, SF3A2, SF3B2, SF3B6, SFRP1, SFRP2, SGCE, SGIP1, SGTA, SH3RF1, SHANK2, SHLD3, SHMT2, SHROOM2, SHTN1, SIGIRR, SIRAL2, SIRPA, SIRT2, SIVA1, SKP1, SLC16A2, SLC16A3, SLC1A6, SLC25A1, SLC25A25, SLC25A26, SLC25A36, SLC25A37, SLC25A5, SLC27A3, SLC29A2, SLC2A3, SLC35A1, SLC35A2, SLC37A3, SLC38A1, SLC38A2, SLC39A6, SLC3A2, SLC43A3, SLC4A4, SLC71A1, SLC7A11, SLC8A1, SLITRK2, SLITRK4, SLX9, SMAD4, SMARCA1, SMARCA4, SMARCA5, SMARCB1, SMARCC1, SMDT1, SMG1, SMG9, SMIM13, SMS, SNAPC1, SNCAIP, SNF8, SNRK, SNRNP48, SNRPC, SNRPD1, SNRPD3, SNRPE, SNRPG, SNX2, SNX3, SNX6, SOCS3, SON, SORCS3, SORL1, SOX11, SOX15, SOX2, SOX21, SOX3, SOX4, SP8, SPA17, SPAG9, SPARC, SPATA7, SPATC1L, SPATS2L, SPCS1, SPECC1, SPOCK1, SPTSSA, SPTY2D1, SQLE, SRC, SREBF2, SREK1IP1, SRGAP1, SRGAP2B, SRGAP2C, SRI, SRP14, SRPK1, SRR, SRRM2, SRSF5, SRSF7, SRSF8, SSB, SSBP1, SSBP2, SSRP1, SST, SSX2IP, STARD4, STAT3, STC1, STK17B, STK24, STK26, STK32C, STMN1, STMN4, STMP1, STOML2, STRA6, STRBP, STX5, SUB1, SUGT1, SULF2, SUMO1, SUMO2, SUN1, SUPT16H, SURF2, SVIP, SYAP1, SYBU, SYNC, SYNCRIP, SYNE2, SYNPR, SYT1, SYT11, SYT4, SYT6, TAF10, TAF12, TAF15, TAF1D, TAF9, TAF9B, TAFA5, TAGLN3, TALDO1, TAOK3, TARBP1, TARS1, TAX1BP1, TBC1D12, TBCB, TBCC, TBL1X, TCEAL1, TCEAL2, TCEAL3, TCEAL4, TCEAL5, TCEAL7, TCEAL8, TCEAL9, TCF7, TCIM, TDG, TDRKH, TENM2, TENT2, TET1, TFE3, TGM4, THOC7, THRAP3, THTPA, THUMPD1, THUMPD3, TIFA, TIGAR, TIMM10, TIMM13, TIMM8B, TKT, TKTL1, TLN2, TMBIM6, TMED3, TMED7, TMEM126A, TMEM126B, TMEM147, TMEM14C, TMEM150C, TMEM158, TMEM167B, TMEM179B, TMEM191B, TMEM213, TMEM230, TMEM256, TMEM263, TMEM35A, TMEM39A, TMEM41B, TMEM59, TMEM79, TMEM80, TMEM97, TMEM98, TMSB4X, TMSB4Y, TMUB2, TNFRSF19, TNIP1, TNNI3, TNRC6B, TNRC6C, TOGARAM1, TOM1L2, TOMM20, TOMM7, TOX, TOX2, TP53I3, TPD52L1, TPGS2, TPI1, TPM1, TPM4, TPR, TPRKB, TPST1, TPX2, TRA2A, TRAPPC1, TRAPPC2L, TRAPPC4, TRAPPC6A, TRIB3, TRIM28, TRIM36, TRIM4, TRIT1, TSC22D1, TSC22D2, TSPAN2, TSPAN4, TSPAN6, TSPAN7, TSTD1, TSTD3P, TTF1, TTLL5, TTR, TTYH3, TUBA1A, TUBA1B, TUBA1C, TUBB, TUBB2A, TUBB2B, TXLNG, TXN, TXNDC17, TXNIP, TXNL1, TXNL4A, TXNRD2, TYW3, U2SURP, UACA, UBA1, UBB, UBE2D3, UBE2I, UBE2QL1, UBE2V2, UBL3, UBTF, UBXN1, UBXN4, UCHL3, UFC1, UNC119, UNC50, UPF2, UPF3A, UQCRC1, UQCRFS1, UQCRH, UROD, UROS, USP11, USP8, USP9X, USP9Y, UTY, UXT, VANGL2, VASH2, VCAM1, VCP, VEGFA, VEPH1, VEZT, VIM, VOPP1, VPS13B, VPS35, WDR18, WDR45B, WHAMM, WIPF2, WIPI1, WNT7A, WSB1, WWC2, XRCC5, XRCC6, XRN2, YARS1, YBEY, YBX1, YWHAB, YWHAG, ZBTB16, ZBTB20, ZC3H15, ZCRB1, ZDBF2, ZDHHC9, ZEB1, ZEB2, ZFAND5, ZFP36L1, ZFP36L2, ZFPM1, ZFR, ZFX, ZFY, ZMYM2, ZMYM5, ZMYND19, ZNF16, ZNF227, ZNF250, ZNF253, ZNF254, ZNF263, ZNF280D, ZNF335, ZNF350, ZNF37A, ZNF385D, ZNF404, ZNF428, ZNF430, ZNF454, ZNF512, ZNF516, ZNF550, ZNF558, ZNF559, ZNF562, ZNF568, ZNF574, ZNF585A, ZNF622, ZNF639, ZNF680, ZNF706, ZNF74, ZNF75A, ZNF770, ZNF771, ZNF785, ZNF791, ZNF829, ZNF83, ZNF875, ZNF880, ZNF90, ZNF92, ZNG1A, ZRSR2, ZSCAN18, ZSWIM6, ZSWIM7
